Paper: PMC2741613
Gene lists read by software from the paper's tables and supplementary files (Rummagene). Names were converted to human gene symbols, whatever the organism studied; row order is not kept.

Column: v1.xml-Table_1-PTP
Genes (8): PTPRF, PTPRC, PTPN11, PTPN1, DUSP22, PTPN2, ACP1, DUSP3
